Paper: PMC11196741
Source: Rummagene, which extracts columns of genes from supplementary tables. Genes are given as human symbols even where the study used another organism, and not in the table's order.

Column: 41467_2024_49676_MOESM1_ESM.pdf-7-D1
Genes (6): BAG6 C6orf47 CLIC1 DIO2 GPANK1 MSH5
